Gene lists read by software from the paper's tables and supplementary files (Rummagene). Names were converted to human gene symbols, whatever the organism studied; row order is not kept.

Genes (354): TFAP2A C1QTNF12 MPO MSTN ALPP FBN1 PIK3R2 PDPK1 NR3C1 IL10 SLC2A1 PDE4B SULT1A3 PNPLA3 MS4A6A RETN PLEC IL1RN GHSR HSD11B1 BRAF VEGFA CFL1 NR3C2 NOS3 ADIPOR1 RXRA CHD9 C1QTNF9 CPOX MAPK14 C1QTNF5 EDNRA RAF1 CMKLR1 MAP2K1 PRKCD PIK3R1 APLN SPP1 CD40 OSTN ERN1 EIF2S2 FLT1 PIK3R3 ADM TIMP1 PLA2G7 RPS6 KRT18 BPI MYD88 NPPB JMJD1C ARAF MMP3 SLC2A4 PTGS2 PYY NR1H2 SFRP5 HGFAC BMP6 CNR2 WNT1 SP1 PGF SLURP1 CX3CL1 TNF BNIP3L POLR2D RARRES2 CD44 COL20A1 CSNK1D HBEGF IL1R2 CCK ADRB2 JUND ALB SOD3 CD40LG CSNK1E MUC5B SHC1 NUCB2 CPS1 H6PD INS CBL TOMM7 SOCS3 TFAP2B PTEN KRAS APOE FOXO1 RBP4 FABP3 PIK3CB MSR1 LEPR PRKCG SIGLEC7 FOSL1 NPR3 LCN2 ESR1 ADRB3 NFKB1 ACOX1 GHRL FOSB ATG16L1 IL1A PSMG1 ITLN1 AGTR1 UCP3 IKBKB KCNJ11 PTPN1 MAPK3 NRG4 SPPL2A TNFRSF11B MTNR1B MYC EGFR PRKAA1 CCL19 NPPA AXIN1 GYS1 WNT5B NR1H3 KLF7 ADIPOR2 TPT1 NFKBIA PAK1 FGA CCL2 DPP4 ABCC8 IL6 IL1R1 CCN4 RHOQ STAT3 PRKCI FABP4 SPX FGB ENG CDH1 PPARG CYP11A1 G6PD IKBKE PLIN1 LPL GPT CCL11 INSR TGIF1 SOAT1 MPP1 IRF1 CDK14 SERPINF1 RAPGEF1 F3 SELE NFKBIB GHR IRS2 STK11 VASP LDLR ADRB1 JAK2 INSRR ANGPTL8 STAR RELA IGFBP1 FOS AKT3 STEAP4 MAX PRKAB1 FARP2 SERPINA12 ARSA MMP9 PPARA VEGFC SLC17A5 NPC1L1 CPT1B DDAH2 PLAT PRKAA2 OBSCN CD36 SHANK3 MMP2 ANGPTL5 TAC1 FOXP3 MAF MAP2K2 TLR4 APOA1 FTO FAAH SORBS1 CHCHD5 HSD11B2 TNFRSF12A GGT1 ELK1 PRKCE TET1 MMP1 MBL2 SERPINE1 TNFSF14 MTOR C1QTNF3 ANGPT2 F2 EDN1 MAPK1 AKT1 SST CDKN1A JUN MCAM NOS2 PDX1 RAB37 ADIPOQ MUC8 IL1RAPL2 PPARGC1A IL6R PRKAB2 PIK3CD IL17A C3 MIF PCCB CEBPA F13A1 GP6 LRPAP1 CXCL10 CCL5 PTPN11 HGF DIP2B SRR SIGLEC1 MSL2 CAT GSK3B ANPEP AZGP1 PRKCA PRPS1L1 HIF1A ABCB7 IGFBP2 IRS1 TFPI SOS2 ORM1 GCG IL18 TRAF6 CRP HK2 GLP1R NPY VWF IGF1 PTGS1 ACE GH1 PAPPA GRB2 MAPK8 AKT2 SIRT1 TACR1 IGF1R TERT NLRP3 RETNLB APOB PRKCZ FABP12 HCRT VCAM1 CXCL8 GSK3A APOC3 SOD1 CXCL1 CD300LF FURIN PRKCB GAS6 SPINT2 ANGPTL2 ANGPTL4 CNR1 CFD PIK3CG PRKCQ ACTN1 IL9 SOD2 TLR2 CCL18 BGLAP SRGN SOS1 MTA1 ADA CRK GSTK1 CSF1 FABP2 JUNB LEP QSOX1 AHSG IL1B CCDC80 RPS6KB1 SLC12A3 THBD IL38 SHBG FGG CCL21 UCP2 NAMPT
Column: Table1.xlsx-Sheet1-Supplementary_Table_1_GeneCards-SearchResults

Genes (6): C1QTNF3 BNIP3L APOE STEAP4 PPARGC1A FOXO1
Column: Table5.xlsx-Sheet1-Supplementary_Table_5_Top_6_AR-DEGs_by_univariate_Cox_regression_analysis

Genes (5): BNIP3L STEAP4 APOE PPARGC1A C1QTNF3
Column: Table7.xlsx-Sheet1-Unnamed_2

Paper: PMC11544632
